Paper: PMC12144973
Gene lists read by software from the paper's tables and supplementary files (Rummagene). Names were converted to human gene symbols, whatever the organism studied; row order is not kept.

Column: mmc1.docx-0-Unnamed_0
Genes (9): SOS2, TGFBR1, STK4, PRKACB, IL1RAP, RASA1, TAOK1, CHUK, KRAS
